Paper: PMC4551757
Gene lists read by software from the paper's tables and supplementary files (Rummagene). Names were converted to human gene symbols, whatever the organism studied; row order is not kept.

Column: ijbsv11p1215.nxml--Gene_Name
Caption: 973 down-regulated genes (Figure 3). mRNA expression level of many genes was changed (Table **2**)  Apoptosis and Cell-cycle Arrest-associated Genes Expression Changes in SH-SY5Y Cells Overexpressing ROP16Casp3Casp8Casp9Baxp21Bcl-2SIRTPUMASLTMNOXAFASEP300E2f1CDKN1BUBE2L3RB1
Genes (10): FAS, CDKN1B, BBC3, BCL2, SLTM, PMAIP1, UBE2L3, EP300, TCEAL1, RB1
